Source: Rummagene, which extracts columns of genes from supplementary tables. Genes are given as human symbols even where the study used another organism, and not in the table's order.

Genes (67): ABCA3, ADAMTS17, ADCY2, ADCYAP1R1, AFAP1L2, AGRN, ANGPT1, ANK2, ARNT2, ATP8A1, BCL11B, BMPER, BNC2, CACNA1D, CACNA2D1, CADM1, CDCA7, CIT, CLIC5, COBL, COL27A1, DNAH17, EEPD1, EGFR, EPHB2, EPSTI1, EXT1, FAM13C, FAM171A1, FGD5, FHIT, GFI1, ICAM5, IGDCC4, KCNAB1, LAMB4, LDB2, LRP8, MCF2L, MEGF11, NCS1, NDRG1, NKAIN1, NTRK3, PALM, PAPPA, PDZRN3, PLCL1, PML, PPM1L, PRKD1, PRKN, RGS20, RTKN, SCIN, SDK2, SLC6A17, SLC7A5, SOBP, SPRED3, SUSD4, TECTA, TENM2, TMEM232, TRAM2, WNK2, ZNF423
Column: 12885_2020_Article_7709.nxml--Gene
Caption: Considering the 666 genes that exhibited significant and unidirectional methylation, it was found that 13**2**  Results of 67 genes that showed significant relationship between methylation in the non-promoter region and gene expressionABCA3ADAMTS17ADCY2ADCYAP1R1AFAP1L2AGRNANGPT1ANK2ARNT2ATP8A1BCL11BBMPERBNC2CACNA1DCACNA2D1CADM1CDCA7CITCLIC5COBLCOL27A1DNAH17EEPD1EGFREPHB2EPSTI1EXT1FAM13CFAM171A1FGD5FHITGFI1ICAM5IGDCC4KCNAB1LAMB4LDB2LRP8MCF2LMEGF11NCS1NDRG1NKAIN1NTRK3PALMPAPPAPARK2PDZRN3PLCL1PMLPPM1LPRKD1RGS20RTKNSCINSDK2SLC6A17SLC7A5SOBPSPRED3SUSD4TECTATENM2TMEM232TRAM2WNK2ZNF423

Paper: PMC7737291
